Paper: PMC4283288
Gene lists read by software from the paper's tables and supplementary files (Rummagene). Names were converted to human gene symbols, whatever the organism studied; row order is not kept.

Column: S2040174414000221sup001.docx-0-Gene
Caption: To view supplementary material for this article, please visit http://dx.doi.org/10.1017/S2040174414000221  Click here for additional data file
Genes (11): KCNK10, TP53INP2, YBX2, LRRC26, TGIF2, CDHR5, ATP11B, ZNF761, RGPD4, PLEC, HSF2BP

Column: S2040174414000221sup001.docx-1-Gene; S2040174414000221sup001.docx-2-Gene
Caption: To view supplementary material for this article, please visit http://dx.doi.org/10.1017/S2040174414000221  Click here for additional data file
Genes (28): SSR1, PLIN5, RIMBP2, UQCR11, RIMKLB, DTYMK, ATP11B, AP2A2, ITPKC, HOXB9, MDGA1, PGBDF, GFPT1, UCP2, RPS6KA2, LUZP4, SLC22A17, KRTCAP3, BRSK2, FRMD5, NEBL, LRRC26, TSPYL5, OTP, ZBTB22, SLC38A10, INTS6L, GPATCH1

Column: S2040174414000221sup001.docx-3-Gene
Caption: To view supplementary material for this article, please visit http://dx.doi.org/10.1017/S2040174414000221  Click here for additional data file
Genes (49): MACROD2, GRIN2D, BRSK2, HLX, DIO1, ADARB2, RNF213, ASPSCR1, GRIN2A, PARD6A, MEST, FZD5, TNXB, FGF18, TTLL1, PDRG1, LRRC26, GNAS, DDX39A, MCF2L, CELF4, PSMB2, WWOX, KLK10, STK3, GNAQ, ASB2, TUBB4A, CSF3, FRK, TGIF2, LIMA1, DPPA2, SLC2A14, CIRBP, BCL11B, GCDH, PCDHA2, ABCC4, CSMD1, VAV2, PTPRN2, LMTK1, NFE2L2, CBX7, DIP2C, SFRP2, HOXB9, PRAME
